Paper: PMC11374337
Gene lists read by software from the paper's tables and supplementary files (Rummagene). Names were converted to human gene symbols, whatever the organism studied; row order is not kept.

Column: pbio.3002757.s001.pdf-0-Unnamed_0
Genes (5): PXN, LIMS1, LASP1, LPXN, ZYX
